Gene lists read by software from the paper's tables and supplementary files (Rummagene). Names were converted to human gene symbols, whatever the organism studied; row order is not kept.

Genes (11): ANO1, ANO6, KCNJ4, KCNK2, KCNU1, KNG1, P2RX7, TRPM2, TRPM8, TRPV1, TRPV6
Column: fphys-13-834180.nxml--Name_of_the_ion_channel
Caption: chain PtdIns(4,5)P2. We listed the representative examples of the PtdIns(4,5)P2 affinity of ion channels (**Table 1**)  The PtdIns(4,5)P2 affinity of individual ion channelsKv7.2/Kv7.3Kir2.1Kir2.3Kir3.4TREK-1Slo3BKSK2TRPV1TRPV6TRPM2TRPM8TMEM16ATMEM16FP2X7HCN

Paper: PMC8859416
